Gene lists read by software from the paper's tables and supplementary files (Rummagene). Names were converted to human gene symbols, whatever the organism studied; row order is not kept.

Genes (303): PTPRN2, ASIC2, RBFOX3, PLIN3, GRM6, ARL14, EDNRB, SLC14A2, SIM1, PATJ, KASH5, DLL3, SYNDIG1, RYR3, ATP8A2, FFAR3, NCOA1, ZNF518B, NTM, LCLAT1, ASPA, TTLL7, CAMTA1, ABCC9, TMEM63C, DYNC1I1, EID2B, LRFN2, CYB561D2, ZRANB2, ADAMTS2, DAPK1, SERPINI1, GALNTL6, PSEN2, COL15A1, RNF111, CACNA1H, DSPP, NRG4, CCDC33, MUC19, MARCHF4, ANKS1B, RXRB, SNTG2, RNF19B, MSX1, NXPH1, NEK9, DEFB132, LMBRD1, ZNF667, PROKR1, TEP1, KLHL1, MYO3A, SPCS3, STK26, SCG5, STAT4, ESRP2, CDH4, GPR173, ANO2, BORCS6, GOLT1A, MYH3, TM4SF19, ENTHD1, PNISR, SLC7A6, ZNF682, PTK2B, CDK5R2, LDB2, TRIML1, ZC3HAV1, ZNF865, CHRM4, KIAA0753, UBE2I, CLMP, AUTS2, IQCF3, PLK2, SDCBP, KCNMB1, ZNF716, MID1, OSGIN2, ZNF730, ITFG1, FUT8, KCNIP1, CPEB1, PRDM16, SIGLEC16, IKBKB, SLC24A4, B3GALNT1, TSSC4, ZNF625, SPC24, DNAH3, MYO1H, CELF5, ZKSCAN1, PATE2, DRGX, PARP6, MYO1F, CCDC110, VPS53, SLC25A12, HOXA2, PRORP, OR5T2, WNK3, FOXD3, NRXN2, PC, PFKM, B2M, MAT2B, UNC5D, OR51M1, EFCAB11, DCC, PAX4, NKX2-4, NRXN3, WNT6, RBP4, PATL2, DPY19L1, NPFFR2, ATXN1, BAIAP2, DNAAF5, TRDN, BCOR, ABI3, GRM4, CHL1, OR56A1, HLA-DPA1, PAH, RPL11, DNAI3, TPST1, DLGAP4, ZNF90, NPSR1, SRRM4, GON7, SLC37A3, NTRK1, RAP1GAP2, GRAP2, ARMCX4, LDAH, DNER, SGCD, CDYL2, SVOPL, ST18, ZEB2, GJD4, LYPLAL1, IGSF10, MEIS3, HOXA3, STOX1, OCA2, KCNB2, MFN1, WNT3A, PLEKHB1, CSMD2, ZNF556, PLEK, SPNS1, OR5K2, CXCL13, CCDC14, BZW1, SARM1, TACC1, SMIM35, OR5F1, PEBP4, PTPN22, FAM110A, GFI1, IFNGR1, LAMA3, PRDM8, BCAS3, POMGNT2, CHCHD3, ARX, ATP5F1A, RNGTT, DSCAM, ACOT9, TMOD4, GPX5, LCE1B, TMEM200C, TET1, CFAP221, LRRC71, SCART1, FLT4, ANTXR2, PHC3, RBM24, CFAP44, DLG2, RSU1, ALG9, TMEM217, TBXAS1, RASL10B, RASSF6, CSGALNACT1, ZNF491, PIN4, CCDC86, MGAT4C, MASP1, TRIM62, PLSCR1, GLI4, HOXA5, CADPS, TARM1, ATP1A3, ADCY3, NFATC4, CTBP1, CRABP1, CD1C, CACNA2D2, ROS1, IRF8, UBR3, UNC79, MALT1, FEZ1, ZNF883, SKIDA1, TET2, CD247, SAYSD1, SOX1, SFRP4, ATP8B4, TNXB, CPNE5, MAD2L2, CA10, CNPY1, MREG, ZNF41, DHRS12, ADARB2, UPB1, PCDHA5, CELF4, IL1RAPL1, ATG4C, KCNAB2, PIEZO2, NOS1, KRTAP23-1, KSR2, DPP4, KCTD8, OR2Z1, STATH, GPR162, ADGRA3, NOC3L, CSMD3, HHLA2, PAX6, VCAN, OR5H6, HDAC9, IFI44, CYB5R4, AASS, MCTP1, KCNA6, EPHB1, TMEM151A, SLC22A9, GABRB3, ADAMTS16, MYO15A, ZNF117
Column: 41467_2019_9144_MOESM4_ESM.xlsx-Sheet1-gene
Caption: independent donors between long-term infected and non-infected conditions. Applying a threshold of at least **2**  Supplementary Data 2

Genes (79): GPM6A, L1TD1, FGF19, PAPPA, MYRF, GLYATL2, SLC47A1, CCND2, CHP2, ALPG, JAKMIP2, IGF1, NKX6-2, TSPAN8, TMEM37, KCNE3, PLA2R1, CFAP47, PCDHB5, RARRES2, SPP1, VWA5B2, ZFPM2, TENT5C, SLC14A1, CCDC85A, PHYHIPL, SLC60A1, HLA-DQA2, SLITRK4, HOXA4, FAM3B, BRSK1, ADRA2A, ARID3C, C10orf67, TXLNB, SERTM1, CFAP92, MDFI, ATP13A4, RD3, S1PR3, SMOC2, ETNPPL, SMPD3, PENK, ZNF682, PHLDB3, TNFSF14, COL28A1, DBX1, HRK, DNAH7, FUT9, SLC17A5, SULF1, DCHS2, IL17RB, HLA-DQA1, ABCC3, WDR49, KLRF1, M1AP, IFIT2, SSTR2, SACK1B, PTGS2, CCR7, SLC6A14, SGCD, GUCY1A1, ANXA10, HOXA5, NKD1, IRX3, EXOC7, TSPO2, ABCA12
Column: 41467_2019_9144_MOESM3_ESM.xlsx-Tabelle1-GeneSymbol
Caption: chronic infections. Data points from independent experiments are represented on dot plot. **p = 0.007**1**  Supplementary Data 1

Genes (77): SGCD, FAM3B, GUCY1A1, SLC47A1, TENT5C, JAKMIP2, CCR7, PHLDB3, IL17RB, NKX6-2, RD3, TSPO2, SERTM1, CFAP47, MYRF, COL28A1, CHP2, FGF19, CCND2, IGF1, PLA2R1, S1PR3, M1AP, HLA-DQA2, TNFSF14, ZNF682, FUT9, NKD1, ABCA12, MDFI, TSPAN8, HOXA4, ARID3C, SMOC2, ETNPPL, ABCC3, SPP1, PTGS2, WDR49, ZFPM2, TMEM37, SLC14A1, VWA5B2, ALPG, SMPD3, PHYHIPL, DNAH7, ANXA10, C10orf67, SULF1, ADPRHL1, KLRF1, TXLNB, ATP13A4, GPM6A, KCNE3, RARRES2, SLC17A5, L1TD1, SLC6A14, DCHS2, ADRA2A, IRX3, DBX1, IFIT2, PAPPA, EXOC7, PENK, SACK1B, BRSK1, CFAP92, SLC60A1, SLITRK4, HOXA5, HRK, SSTR2, PCDHB5
Column: 41467_2019_9144_MOESM3_ESM.xlsx-Tabelle1-GeneSymbol_Gencode
Caption: chronic infections. Data points from independent experiments are represented on dot plot. **p = 0.007**1**  Supplementary Data 1

Paper: PMC6423033
